Paper: PMC4620128
Gene lists read by software from the paper's tables and supplementary files (Rummagene). Names were converted to human gene symbols, whatever the organism studied; row order is not kept.

Column: ars.2014.6077.nxml-Table-Antigen
Caption: intensity of staining and percentage staining. H-score cut-offs for individual markers are summarized in **Table 3**  Antigens, Primary Antibodies, Clone, Source, Optimal Dilution, and Scoring System Used for Each Immunohistochemical MarkerERPRHER2BRCA1ATMATRChk2pChk1DNA-PKcsPARP1SMUG1APE1XRCC1FEN1TOP2Ap53Ki67
Genes (11): PRKDC, PARP1, ERBB2, APEX1, XRCC1, ATR, ATM, FEN1, TOP2A, BRCA1, SMUG1
